Paper: PMC9758830
Gene lists read by software from the paper's tables and supplementary files (Rummagene). Names were converted to human gene symbols, whatever the organism studied; row order is not kept.

Column: 13073_2022_1143_MOESM3_ESM.xlsx-Table_S9-Table_S9_Summary_of_LHRS_genes
Caption: adjacent non-tumor liver samples. The number of tumor samples from each patient ranged from **3**  Additional file 3: Table S1. Clinical information of included patients. Table S2. Spatial coordinates of each sample. Table S3. Prediction results of CopyKAT. Table S4. ITH level of each patient. Table S5. Differentially expressed genes between high-ITH and low-ITH patients. Table S6. KEGG analysis of the differences between high-ITH and low-ITH patients. Table S7. IHS of each protein coding gene. Table S8. Included public datasets. Table S9. Summary of LHRS genes. Table S10. Summary of published prognostic signatures
Genes (18): ADSL, CCNB2, CHAD, DAO, DHRS12, DRG1, FANCE, GNMT, GOT2, KIF2C, NT5DC2, PON1, RAP1GAP, RIBC2, SLC2A2, SLC9D1, TRIP13, TTK
